Paper: PMC13761571
Source: Rummagene, which extracts columns of genes from supplementary tables. Genes are given as human symbols even where the study used another organism, and not in the table's order.

Column: v1.xml-Table_1-Gene
Genes (12): ACTB, BAX, BCL2, CASP3, CASP9, CDH1, GAPDH, MYC, SNAI1, TP53, TWIST1, VIM
